Paper: PMC7394882
Gene lists read by software from the paper's tables and supplementary files (Rummagene). Names were converted to human gene symbols, whatever the organism studied; row order is not kept.

Column: 41436_2020_807_MOESM2_ESM.docx-2-Gene
Caption: was performed for CS panel sizes ranging from 1 gene to 274 genes (Table **S1**)  Supplementary Table
Genes (272): SLC12A3 CERKL MCCC2 CHRNE DHDDS SGCB HAX1 SMN1 HYAL1 PCCA HSD17B4 SGCA PMM2 MTRR RARS2 SLC4A11 ADA NEB GCDH SGCG GAA OPA3 PDHB ATP6V1B1 ACAD9 SLC22A5 F11 SMARCAL1 MFSD8 ETFDH ABCD1 MMADHC TPP1 PEX2 BCS1L NTRK1 USH2A BCKDHB SLC7A7 LHX3 ELP1 CIITA FAH MMUT IVD BCKDHA SLC35A3 FANCG CYP17A1 CPS1 TMEM216 F9 FKRP GJB2 CYP27A1 ETHE1 GNPTG CTNS PEX1 DNAH5 COL7A1 PEX10 PAH GFM1 MMAA HADHA ASNS DMD OTC BBS2 SAMHD1 BBS10 PCDH15 AGPS RPGRIP1L HGSNAT BBS12 WNT10A TECPR2 OAT SLC37A4 FANCC BSND ATM AIRE NDRG1 PPT1 TYMP ACOX1 CLN3 GNPTAB RS1 LPL ARSA TSFM TTPA NPHS1 CLN6 CNGB3 VPS13A POMGNT1 HEXB LDLR SGSH HEXA ALDOB ASPA VPS13B FMR1 NR2E3 GLDC SLC26A2 GLB1 CDH23 USH1C MCOLN1 CHM GALT CAPN3 MLC1 ATRX BBS1 MEFV HSD3B2 SLC39A4 MKS1 AMT ALG6 BTD PHGDH SLC12A6 CRB1 RPE65 PTS SEPSECS LRPPRC DHCR7 PUS1 NAGS MMAB G6PC1 SLC25A13 CLRN1 DLD CPT2 GAMT KCNJ11 ACSF3 RTEL1 NDUFS6 MAN2B1 GBE1 ADGRG1 CPT1A CTSK ETFA IDUA PDHA1 MPV17 EYS MCCC1 ASL MESP2 LIPA PKHD1 FANCA GLE1 TRMU ALDH3A2 MTHFR LDLRAP1 PCCB ASS1 DCLRE1C MMACHC NPC2 NBN FKTN DNAI1 EVC AGXT NDUFAF5 RAPSN SLC26A4 ACADM ABCC8 HLCS HBB PEX6 ABCB11 HMGCL TH HPS3 CYBB NPC1 MTM1 VSX2 SMPD1 HOGA1 PFKM MPI TFR2 NAGLU GALK1 GBA1 CYP19A1 CBS ARSB GNS CYP11B2 EIF2B5 RDH12 LCA5 ALMS1 AQP2 MED17 CLN8 DYSF MTTP SLC6A8 BLM NPHS2 HJV PSAP VPS45 AGA ATP7B COL4A3 CYBA PYGM CEP290 SUMF1 FAM161A SLC17A5 LIFR GALC GRHPR IL2RG GLA IDS ACAT1 ATP7A COL4A4 PEX7 CLN5 AGL GJB1 GNE VRK1 DNAI2 LOXHD1 RAG2 SLC25A15 COL4A5 HYLS1 EDA ESCO2 RAB23 ADAMTS2 ALPL PROP1 SACS MYO7A HPS1 ACADVL EMD FH MPL CFTR TCIRG1 TGM1 STAR
